Paper: PMC4771175 (part 2 of 21)
Source: Rummagene, which extracts columns of genes from supplementary tables. Genes are given as human symbols even where the study used another organism, and not in the table's order.

Column: pcbi.1004765.s016.xlsx-A_Reactome_gene_lists-KPNA1
Genes (882): A1CF, AADAT, ABCA3, ABCA4, ABCA6, ABCA7, ABCB4, ABCG8, ABHD6, ABL1, ABLIM3, ABR, ACACB, ACADS, ACADSB, ACKR2, ACOT12, ACOX2, ACSL1, ACSL3, ACSM2A, ACSM2B, ACSM5, ACTB, ACTG1, ACTN1, ACTN2, ACTN4, ACTR8, ADAM10, ADAM15, ADAM17, ADAM30, ADAMTS12, ADAMTS13, ADAMTS14, ADCY1, ADCY2, ADCY3, ADCY4, ADCY5, ADCYAP1, ADGRE3, ADH1B, ADH1C, ADORA1, ADRA1B, ADRA1D, ADRA2A, ADRA2B, ADSL, ADSS2, AGL, AGO3, AGO4, AGPAT2, AGPAT5, AGT, AHCYL1, AJUBA, AK8, AKAP13, AKAP9, AKR1C1, AKR1C2, AKR1C3, AKR1C4, AKR1D1, AKR7L, AKT1, AKT2, AKT3, ALDH1A1, ALDH3B1, ALDH4A1, ALDH9A1, ALDOC, ALG12, ALKBH8, ALOX15, AMN, AMPD2, ANAPC1, ANAPC11, ANAPC2, ANAPC4, ANG, ANKRD28, ANO4, ANPEP, ANXA1, AP1G1, AP1M1, AP1M2, AP1S1, AP2A1, AP2M1, AP2S1, APBB1IP, APH1A, APH1B, APOB, APOE, AQP3, AQR, ARAF, ARAP2, ARF4, ARG1, ARHGEF11, ARHGEF28, ARID1A, ARID2, ARL13B, ARRB1, ARSF, ASAP1, ASCC3, ASH2L, ASNS, ATG13, ATP11B, ATP1B4, ATP2A1, ATP2B1, ATP2B2, ATP5F1C, ATP5F1E, ATP6AP2, ATP6V0A4, ATP6V0B, ATP6V0C, ATP6V0D1, ATRIP, ATXN7L3, AURKA, AURKB, AVPR2, AXIN2, AZGP1, B2M, B3GALT6, B3GAT2, B3GAT3, B3GNT5, B3GNT7, B4GALT1, B4GALT3, B4GALT5, B9D2, BABAM1, BAD, BAG1, BAG2, BARD1, BAZ2A, BBC3, BBS12, BCL2, BCL2L11, BCL9, BCS1L, BEX3, BGN, BHLHE40, BHLHE41, BHMT2, BIRC2, BIRC5, BLM, BLVRB, BMPR1B, BRAF, BRCA1, BRCA2, BRCC3, BRF2, BST2, BTK, BTRC, C1S, C4BPA, C5, C8B, CA2, CAB39L, CABLES1, CACNA1C, CACNA1G, CACNA2D1, CACNG3, CADM2, CALCR, CALM1, CAMK2A, CAMK2B, CAMK2D, CAMK2G, CAP2, CARD11, CARS1, CASK, CASP1, CASP10, CASP2, CASP8, CATSPERB, CAV1, CBX2, CBX3, CCL16, CCL2, CCNA1, CCNB1, CCNC, CCND1, CCND2, CCND3, CCNE1, CCNE2, CCNH, CCNT2, CCP110, CCS, CCT2, CCT3, CCT4, CCT5, CCT6A, CD14, CD151, CD163, CD19, CD247, CD2BP2, CD320, CD3D, CD3G, CD4, CD40, CD80, CD86, CDC25A, CDC40, CDC42, CDC45, CDC6, CDC73, CDH1, CDH15, CDK1, CDK2, CDK4, CDK6, CDK7, CDK8, CDK9, CDKAL1, CDKN1A, CDON, CDT1, CENPA, CENPF, CENPH, CEP43, CER1, CETN2, CGAS, CHAT, CHD3, CHD4, CHD9, CHMP4B, CHRM5, CHRNA5, CHRND, CHST11, CHUK, CLASP1, CLDN14, CLEC1B, CLEC6A, CLIP3, CLTCL1, CNGB1, CNIH1, CNIH3, CNOT3, COL10A1, COL11A2, COL13A1, COL1A1, COPA, COPS3, COQ7, COX14, COX15, COX19, CP, CPS1, CPSF1, CPSF2, CPSF3, CPSF4, CPSF7, CPT1A, CPT2, CRAT, CREB1, CREBBP, CSF2RA, CSK, CSNK1A1, CSNK2A2, CSPG4, CSPG5, CTBP1, CTDP1, CTNNA1, CTNNB1, CTRB1, CTSG, CTSL, CTSS, CUBN, CUL1, CUL4A, CUL4B, CYCS, CYP11A1, CYP19A1, CYP27B1, CYP2A7, CYP2C19, CYP2C8, CYP2F1, CYP3A43, CYP4A11, CYP4F12, D2HGDH, DAPK2, DARS1, DCC, DCLRE1B, DCN, DCTD, DDAH1, DDB2, DDC, DDOST, DDR1, DEFA1, DEFA4, DEFB104A, DGCR8, DGKA, DHX9, DICER1, DIS3, DLD, DLG4, DLL1, DLL4, DNAJB1, DNAJB6, DNAJC3, DOLK, DPH5, DPY30, DPYSL3, DRAP1, DRD5, DSG2, DTX4, DUOX1, DUSP10, DUSP2, DUSP4, DUSP6, DVL1, DVL2, DVL3, DYNLL2, E2F3, EBP, ECHS1, EDAR, EDC3, EDEM2, EED, EEF1A1, EEF1D, EEF2, EFEMP1, EFNA5, EGLN1, EIF2B4, EIF2B5, EIF3A, EIF3D, EIF4A1, EIF4E, EIF4EBP1, ELK1, ELL, ELOVL3, EMD, ENO2, EP300, EPAS1, EPHB1, ERAP2, ERBB2, ERBB3, ERCC2, ERCC3, ERLEC1, ESRRB, ETNK1, EXOC1, EXOSC1, EXOSC2, EXOSC3, F11, F12, F2, F2RL2, FABP2, FABP6, FADD, FARS2, FAS, FASLG, FASN, FAU, FCGR2A, FCGR3A, FDXR, FEN1, FFAR4, FGB, FGF1, FGF16, FGF17, FGF18, FGF19, FGF2, FGF20, FGF23, FGF3, FGF8, FGFR1, FH, FKBP6, FLNA, FN1, FNTB, FOLH1, FOXA2, FOXA3, FOXO1, FPR2, FURIN, FYN, FZD4, FZR1, G6PC3, GAB1, GABRA4, GAD1, GAMT, GART, GAS6, GATA4, GC, GCG, GCHFR, GCLM, GEMIN4, GFM1, GFM2, GGT1, GH2, GHRH, GHRL, GINS1, GINS4, GJA5, GLS2, GLYAT, GLYATL2, GNAI1, GNAQ, GNAT1, GNB1, GNB3, GNB4, GNB5, GNGT1, GNRH2, GNS, GOLGA2, GP5, GP9, GPC1, GPC2, GPC4, GPR119, GPR17, GPR31, GPX2, GPX4, GRB14, GRB2, GRIK1, GRM1, GSC, GSK3B, GSTO1, GTF2A1, GTF2F1, GTF3A, GTF3C1, GTF3C2, GUK1, GUSB, GYG2, GYS1, GYS2, H1-0, H1-1, H2AB1, H2AX, H2AZ1, H2BC12L, H3-3A, HADHA, HADHB, HAGH, HAS3, HBA1, HCK, HERC5, HES1, HEXB, HGD, HHIP, HLA-A, HLA-C, HMGB1, HMGCL, HNMT, HPGD, HRAS, HSD11B1, HSD3B1, HSD3B2, HSP90AA1, HSP90AB1, HSP90B1, HSPB1, HTR1F, HYOU1, IFIH1, IFNA17, IFNB1, IGF2, IGF2BP1, IHH, IKBKB, INHBA, INPP4A, INPP4B, INPP5K, INPPL1, IRS1, IRS2, ISCU, ISG15, ITGA1, ITGA3, ITGA5, ITGA6, ITGB4, ITGB5, ITPR1, ITPR3, IZUMO4, JAG1, JAK1, JAK2, JMJD6, KCNA4, KCNK17, KCNMB3, KCNMB4, KCNQ3, KIF20A, KITLG, KLC2, KPNA1, KRAS, KREMEN2, KYAT3, LAMC2, LAMTOR3, LCK, LCN12, LCN9, LCT, LDLRAP1, LEMD3, LGR4, LIG1, LIMK1, LIN7A, LMF2, LOXL3, LRAT, LRP5, LRRFIP1, LSM2, LTA, LTB4R2, LTC4S, LY96, MAML2, MAN1B1, MAN2A2, MAOA, MAP2K1, MAP2K6, MAP2K7, MAP3K14, MAPK1, MAPK10, MAPK12, MAPK13, MAPK3, MASP2, MASTL, MBD4, MBOAT2, MC2R, MCCC1, MCM8, MFN1, MGAT1, MGLL, MMAA, MOCS3, MRC2, MRE11, MRI1, MRPL58, MSH3, MSH6, MTHFD1L, MTMR2, MTMR4, MTMR7, MUC16, MYBPC1, MYD88, MYH10, MYH14, NANP, NAPRT, NBN, NCBP1, NCBP2, NCF4, NCOR1, NCSTN, NECTIN2, NEIL2, NEK6, NEK7, NFASC, NFIX, NFKB1, NFKB2, NFKBIA, NGF, NGFR, NLRP3, NOTCH2, NPFFR1, NR6A1, NRG2, NT5C1A, NTHL1, NTRK1, NTRK2, NUDC, NUDT10, NUDT18, NUMB, NUP107, NUP133, NUP155, OAZ3, OCRL, OGG1, OGN, ONECUT1, OPN4, OR10A3, ORC1, ORC5, OXT, P2RX1, P2RY10, PAK2, PANK2, PANK4, PANX2, PARD3, PARP1, PARVB, PAX4, PBRM1, PC, PCCB, PCK1, PCNA, PDE4C, PDHX, PDS5B, PECAM1, PELI1, PGAP1, PGF, PGM2, PHLPP2, PIGF, PIGT, PIP5K1C, PLA2G10, PLA2G12A, PLA2G1B, PLA2G4D, PLA2G6, PLAUR, PLD3, PLXNA2, PMM2, PNKP, PNPLA2, POFUT1, POLA2, POLB, POLD2, POLR1D, POLR2F, PPFIA2, PPFIA3, PPIA, PPP1CA, PPP2CB, PPP2R1A, PRIM1, PRKAA2, PRKACA, PRKACG, PRKCD, PSIP1, PSMA1, PSMA2, PSMA3, PSMA4, PTGER3, PTGS2, PTK2B, PTPN11, PYCARD, RACK1, RAD21, RAF1, RASGRP3, RBP1, RBP3, REV3L, RFC1, RHAG, RHOA, RHPN1, RIPK1, ROBO1, RPIA, RPL10, RPL10A, RPS27A, RPS6KA2, RPS6KA3, RXFP1, S1PR1, SARM1, SCARB1, SFN, SFTPA1, SFTPA2, SKP1, SLBP, SLC12A4, SLC12A5, SLC13A4, SLC13A5, SLC14A2, SLC16A10, SLC17A8, SLC22A15, SLC22A3, SLC22A8, SLC23A1, SLC24A5, SLC25A10, SLC26A1, SLC26A6, SLC29A2, SLC2A12, SLC30A1, SLC30A6, SLC34A3, SLC35B2, SLC35B3, SLC36A2, SLC39A3, SLC4A4, SLC52A3, SLC5A3, SLC5A4, SLC67A1, SLC6A1, SLC9A5, SLCO1B3, SNRPB, SORD, SRD5A3, STING1, STK11, STXBP3, SUMO1, SUMO2, SV2A, SV2C, TAB2, TACR3, TBCD, TCF7, TERT, TFPI, TGFB1, TGFBR1, TGFBR2, TMPO, TNF, TNFRSF10A, TNRC6A, TPH2, TRPC1, TSG101, TSPOAP1, TST, TUBG1, TYMP, TYMS, TYW3, UAP1, UBA2, UBA52, UBB, UCP3, UGT1A1, UNC119B, VAMP2, VPS29, WASL, WEE1, XIAP, XRCC4, XYLB

Column: pcbi.1004765.s016.xlsx-A_Reactome_gene_lists-KPNA2
Genes (859): AAAS, AANAT, ABCA6, ABCA7, ABCA9, ABCC1, ABHD5, ABI1, ACAD10, ACADVL, ACAT1, ACKR3, ACOT13, ACOX3, ACP5, ACSL4, ACSM2B, ACSM4, ACTB, ACTG1, ACTN1, ACTN2, ACTR2, ADAM17, ADAM8, ADAMTS13, ADAMTS14, ADAMTS15, ADCY1, ADCY2, ADCY3, ADCY4, ADCY5, ADCY6, ADCYAP1R1, ADH1C, ADH4, ADM, ADORA2A, ADRA1D, ADRA2C, ADSS1, ADSS2, AGO4, AGPAT3, AGRN, AGT, AGTR1, AHCYL1, AK9, AKAP9, AKR1C2, AKR1C3, AKR1C4, AKT1, AKT1S1, AKT3, ALB, ALDH1A2, ALDH7A1, ALG13, ALKBH2, ALMS1, ALOX15B, AMACR, AMPD3, ANAPC10, ANAPC2, ANAPC4, ANAPC5, ANGPT1, ANO5, ANXA2, AP1B1, AP1G2, AP1M1, AP1M2, AP1S1, AP1S2, AP2A1, AP2A2, AP2S1, APAF1, APH1B, APOA1, APOC2, APOL1, AQP4, ARAF, ARAP3, ARF1, ARG2, ARHGAP4, ARHGEF12, ARHGEF6, ARHGEF7, ARID1B, ARL13B, ARL3, ARPC1A, ARRB1, ARRB2, ARSA, ARSG, ASZ1, ATF3, ATG14, ATP11C, ATP1B1, ATP2A2, ATP2B2, ATP2B3, ATP5F1D, ATP5PB, ATP6AP2, ATP6V0B, ATP6V0C, ATP6V0D1, ATP6V1H, AUH, AXIN1, B3GAT1, B3GAT3, B3GNT6, B4GALT1, B4GALT4, B4GALT6, B4GALT7, B9D2, BABAM1, BABAM2, BACE1, BAG2, BAG3, BAK1, BARD1, BAZ1B, BBIP1, BBS2, BCAR1, BCL2, BCL9L, BHLHE41, BID, BIRC3, BLM, BMPR2, BMX, BORA, BRAF, BRCA1, BRCA2, BRD1, BRIP1, BTC, BTRC, BUB1, C2, C2CD3, C4BPB, C8G, CA3, CABLES2, CACNA1D, CACNA1H, CACNA2D2, CACNG4, CADM3, CALCRL, CALM1, CAMK2A, CAMK2B, CAMK2D, CAMK2G, CARD9, CARM1, CARS2, CASK, CASP4, CASP8, CASP9, CATSPERD, CBL, CBS, CBX3, CBX4, CCL17, CCNA2, CCNB2, CCND3, CCNE2, CCNH, CCNT1, CCR5, CCT3, CCT4, CCT5, CCT6A, CCT7, CD200, CD274, CD2AP, CD36, CD3E, CD4, CD40LG, CD44, CD86, CDC14A, CDC25A, CDC40, CDC42, CDC5L, CDC6, CDC7, CDH10, CDH2, CDH5, CDK1, CDK2, CDK4, CDK5, CDK5RAP2, CDK6, CDK7, CDK8, CDK9, CDKN1A, CDKN1B, CDKN2A, CDON, CENPC, CENPI, CERS1, CFB, CFC1, CFLAR, CFTR, CHCHD4, CHD3, CHD4, CHKA, CHMP4C, CHRNA6, CHRNE, CHST12, CHUK, CIAO2B, CLASP2, CLDN15, CLTA, CMA1, CNEP1R1, CNIH2, CNKSR1, CNOT4, COL10A1, COL11A1, COL13A1, COL14A1, COL15A1, COL1A2, COL4A6, COL7A1, COL9A1, COPB1, COPS2, COPS4, COX10, COX16, COX20, CPOX, CPSF3, CPSF4, CREB1, CREBBP, CROT, CRP, CSF2, CSF2RA, CSF2RB, CSH1, CSK, CSNK1A1, CSNK1G2, CSNK2B, CSPG5, CSTF1, CTBP2, CTDP1, CTLA4, CTNNB1, CTNS, CTRB2, CTSK, CTSS, CTSV, CTU1, CUL1, CUL4B, CXCL8, CYCS, CYP11B1, CYP1A1, CYP1A2, CYP1B1, CYP27A1, CYP2B6, CYP2C8, CYP2C9, CYP2J2, CYP2R1, CYP4A11, CYP4A22, CYP4F2, CYP51A1, DAB2, DAPK3, DBF4, DBNL, DCC, DCN, DDAH2, DDB1, DDR2, DEFA3, DEFA5, DEFB105A, DGKB, DHODH, DIABLO, DICER1, DIO1, DLAT, DLL1, DLL4, DLST, DNAJB6, DNAJC3, DOCK1, DOLPP1, DPH6, DPYSL4, DSG3, DUOX2, DUSP16, DUSP4, DUSP6, DUSP7, DVL2, DYNLRB1, EDARADD, EDC4, EDEM3, EED, EEF1A1, EEF1E1, EEF1G, EEF2K, EFEMP2, EGF, EGLN2, EIF2B5, EIF2S1, EIF3B, EIF3E, EIF4A2, EIF4E, EIF4G1, ELL, ELOVL1, ELOVL5, EME1, ENAH, ENO3, EP300, EPHA1, EPHB2, EPO, ERCC1, ERCC3, ESRRG, ETNK2, EXOC1, EXOC2, EXOSC2, EXOSC3, EXOSC4, EZH2, F12, F2, F2R, F2RL3, FABP3, FADD, FASLG, FAU, FBXW11, FBXW7, FCER1G, FCGR3A, FDFT1, FGA, FGF10, FGF17, FGF18, FGF2, FGF20, FGF22, FGF4, FGF7, FGF9, FGFR1, FGFR1OP2, FGG, FGR, FLNC, FOXA3, FOXH1, FOXO1, FOXO3, FPR3, FRAT1, FURIN, FZD5, GABRA5, GAD2, GAS6, GATA4, GATAD2A, GATM, GCG, GCK, GCSH, GEMIN5, GFM2, GGCT, GGCX, GHR, GHRHR, GINS2, GJA8, GLP1R, GLYAT, GLYATL1, GLYATL3, GMNN, GMPS, GNAI2, GNAT1, GNAT2, GNB1, GNB2, GNB5, GNG10, GNRHR, GORASP1, GP6, GPAT4, GPC2, GPC3, GPC5, GPX4, GRB2, GRIA1, GRIK2, GRK2, GRM2, GSK3B, GSPT2, GTF2A2, GTF2F1, GTF2F2, GTF2H1, GTF3C1, GTF3C2, GTF3C3, GYS2, H1-5, H2AB1, H2AC4, H2AX, H2AZ1, H2BC12L, H3-3A, HAAO, HADH, HADHB, HAS1, HBA1, HBB, HDAC1, HECW1, HELZ2, HES5, HEXA, HHEX, HIF1A, HIRA, HLA-A, HLA-B, HLA-DPA1, HLA-E, HMGA1, HMGB1, HMGCS2, HMMR, HPD, HPGDS, HSD11B2, HSD17B4, HSD3B2, HSP90AA1, HSP90AB1, HSPA5, HTR2A, ICAM2, IDH2, IFIH1, IFNA1, IFNA2, IGF1, IGF2BP2, IGFALS, IHH, IKBKB, IKBKE, IKBKG, INHBB, INPP4B, INPP5A, INPP5D, INPPL1, IRF7, IRS2, ISL1, ITGA10, ITGA2B, ITGA3, ITGA6, ITGAV, ITGB1, ITGB5, ITPK1, JAG1, JAG2, JAK2, JAK3, KCNA5, KCNK18, KCNMA1, KCNMB4, KCNN1, KDM1A, KIF22, KLC3, KPNA2, KRAS, L1CAM, LAMA3, LAMTOR4, LATS1, LCK, LCN15, LDHA, LEMD2, LFNG, LGMN, LGR5, LHB, LIMK1, LIMK2, LIN7B, LMNA, LOC102724197, LOXL4, LPA, LPAR4, LRP5, LRP6, LTB, LTC4S, LYN, LYRM4, MAEL, MAGOH, MAML3, MAP2K2, MAP3K7, MAPK1, MAPK11, MAPK13, MAPK14, MAPK3, MARCKS, MAT1A, MBL2, MCCC2, MCM2, MFN2, MGAM, MGAT2, MGMT, MKNK1, MLX, MMACHC, MMP3, MPG, MRE11, MRPL1, MRPL58, MSH6, MTAP, MTHFR, MTMR4, MUC17, MYBPC2, MYD88, MYH10, MYH11, MYH9, MYO7A, NAGS, NANS, NCAN, NCBP1, NCBP2, NCF1, NCOA1, NECTIN3, NEDD4L, NEK7, NEK9, NELFA, NF1, NFATC1, NFKB2, NFKBIA, NFS1, NGF, NGFR, NHP2, NLRP4, NMNAT1, NOTCH3, NOTUM, NOX1, NPAS2, NPFFR2, NRCAM, NRG1, NT5C1B, NT5C2, NT5C3A, NTHL1, NTRK2, NUDT11, NUDT5, NUP107, NUP133, NUP153, NUP160, ODC1, OGG1, OMD, OMG, ONECUT3, OPN5, OR10A4, ORC1, ORC2, ORC6, OS9, OVGP1, OXER1, OXTR, P2RX7, P2RY11, PABPC1, PAK3, PANK3, PARD6A, PARP2, PBRM1, PCCA, PCLAF, PCNA, PDE4D, PDE6A, PDK1, PDS5A, PDSS1, PELI2, PGM1, PI4K2A, PIAS1, PIGA, PIGG, PIGU, PIK3C2A, PIK3R1, PLA2G10, PLA2G12A, PLA2G2A, PLA2G4A, PLA2G4E, PLAAT3, PLCB1, PLD4, PLG, PLK1, PLXNA1, PLXNA4, PNLIP, PNPLA3, POGLUT1, POLA1, POLB, POLD1, POLD3, POLR1C, POLR1G, POLR2A, POLR2E, POLR2H, POMC, PPARD, PPCDC, PPFIA1, PPFIA3, PPFIA4, PPM1A, PPP1CB, PPP1R3C, PPP2CA, PPP2R1A, PPP2R1B, PRDM4, PRIM2, PRKAB1, PRKACA, PRKACB, PRKCI, PRKRA, PROC, PSIP1, PSMA1, PSMA2, PSMA3, PSMA4, PSMA5, PTCH1, PTEN, PTGER4, PTGR1, PTGS2, PTPN11, PXN, RAD21, RAD50, RAF1, RAP1A, RBP4, RELA, RFC1, RFC2, RHBG, RHPN2, RIPK1, RIPK3, RLBP1, RND1, RPL10A, RPL11, RPS6KA3, RPS6KA6, RTRAF, RXFP2, S1PR2, SCARF1, SET, SFTPA2, SFTPB, SLC12A5, SLC12A6, SLC13A5, SLC17A1, SLC18A1, SLC22A1, SLC22A16, SLC22A2, SLC23A2, SLC25A10, SLC26A2, SLC26A7, SLC27A1, SLC29A3, SLC2A2, SLC30A2, SLC30A7, SLC35B3, SLC35B4, SLC38A1, SLC39A4, SLC4A5, SLC5A4, SLC5A9, SLC6A11, SLC8A1, SLC9A6, SLCO1C1, SLIT2, SMC1A, SMUG1, SNRPB, SNRPD3, SQOR, SRC, STAR, STIM1, SUMO2, SUMO3, SV2B, TAB1, TAB3, TALDO1, TBCE, TBK1, TCF7L1, TGFBR1, TGFBR2, TLL1, TLR7, TNF, TNFRSF10B, TNFRSF1A, TNRC6B, TRPC3, TUBG2, TXNRD1, TYW5, UBA52, UBB, UBC, UBE2I, UCK1, UGT1A3, UGT1A4, UMPS, UROC1, VEGFA, VPS35, VRK1, WEE1, WRAP53, XRCC5, YWHAE, ZBP1, ZFYVE9

Column: pcbi.1004765.s016.xlsx-A_Reactome_gene_lists-KPNA3
Genes (842): AARS1, AASDHPPT, ABCA7, ABCA8, ABCC3, ABCD1, ABI2, ACAD11, ACE, ACKR4, ACMSD, ACOT2, ACSL5, ACSM4, ACSM5, ACTG1, ACTN2, ACTN4, ACTR2, ACTR3, ADAM8, ADAM9, ADAMTS14, ADAMTS15, ADAMTS16, ADCY2, ADCY3, ADCY4, ADCY5, ADCY6, ADCY7, ADGRE1, ADH4, ADH5, ADM2, ADORA2B, ADRB1, ADSS1, AGPAT4, AGPS, AGRN, AGT, AGTR2, AHCYL1, AKAP9, AKR1A1, AKR1C3, AKR1C4, AKT1, AKT1S1, AKT2, ALAS1, ALB, ALDH1A3, ALDOA, ALG14, ALKBH3, ALMS1, ALOX5, AMBRA1, AMDHD1, AMER1, AMN, AMPD1, ANAPC1, ANAPC11, ANAPC4, ANAPC5, ANAPC7, ANGPT1, ANO6, ANXA6, AP1G1, AP1M1, AP1M2, AP1S1, AP1S2, AP1S3, AP2A2, AP2B1, APBB1IP, APC, APH1A, APOA1, APOA2, APOC2, APOC3, APRT, AQP5, ARHGAP1, ARHGAP4, ARHGEF1, ARHGEF11, ARHGEF16, ARID2, ARL3, ARL6, ARPC1B, ARRB1, ARRB2, ARSB, ARSH, ASL, ATF4, ATG16L1, ATP12A, ATP1B2, ATP2A3, ATP2B3, ATP2B4, ATP5F1E, ATP5MC1, ATP6V0C, ATP6V0D1, ATP6V0D2, ATP6V1H, AXIN2, B3GAT2, B3GNT7, B4GALT2, B4GALT5, B4GALT7, BAG3, BAG4, BARD1, BAX, BBOX1, BBS1, BBS4, BCAN, BCHE, BCL2L11, BIRC5, BLM, BMF, BRCA1, BRCA2, BRCC3, BRD8, BTK, BTRC, BUB1B, C3, C5, C9, CA4, CACNA1I, CACNA2D2, CACNA2D3, CACNG2, CACNG8, CADM1, CALCA, CALM1, CALR, CAMK2A, CAMK2B, CAMK2D, CAMK2G, CAPZA1, CARD9, CASP3, CASP8, CASP9, CATSPER1, CATSPERG, CBL, CBLB, CBX6, CBX8, CC2D2A, CCDC59, CCL19, CCNC, CCND1, CCNE1, CCNH, CCNT2, CCT4, CCT5, CCT6A, CCT7, CCT8, CD14, CD151, CD200R1, CD28, CD3G, CD4, CD70, CD8B, CDC14B, CDC25A, CDC25B, CDC42, CDC5L, CDC7, CDH11, CDH4, CDK1, CDK11A, CDK19, CDK2, CDK5R1, CDK7, CDK9, CDKN1A, CDKN1B, CDKN2B, CDO1, CDT1, CENPH, CENPK, CER1, CERS2, CETN2, CFLAR, CHAT, CHD4, CHKB, CHMP2A, CHMP5, CHRNA7, CHRNB2, CHRNG, CHST13, CHUK, CIITA, CLASP1, CLDN16, CLIP3, CLP1, CLTA, CLTB, CMPK1, CNIH3, CNKSR2, CNOT6, CNTN1, COL11A1, COL11A2, COL15A1, COL16A1, COL18A1, COL3A1, COL9A2, COPB2, COPS3, COPS5, COQ2, COX15, COX18, COX4I1, CPA3, CPAP, CPSF7, CREB1, CREBBP, CRK, CSF2RA, CSF2RB, CSK, CSN2, CSNK1A1, CSTF2, CTDNEP1, CTNNA1, CTNNB1, CTRC, CTSV, CTU2, CYLD, CYP11B2, CYP1A2, CYP21A2, CYP27A1, CYP2A13, CYP2C18, CYP2C9, CYP2J2, CYP2U1, CYP4A11, CYP4A22, CYP4B1, CYP4F22, CYP7A1, DAPK1, DARS1, DCC, DCLRE1C, DCN, DCP2, DDB1, DDX4, DDX41, DECR1, DEFA4, DEFA6, DEFB106A, DGKD, DHCR7, DHFR, DHH, DHX38, DIO2, DLD, DLG4, DLL4, DMC1, DMD, DMTN, DNA2, DNAL4, DNM1, DOCK1, DPH7, DPM1, DPYD, DPYSL5, DRAP1, DROSHA, DSE, DSP, DUSP2, DUSP3, DUSP5, DUSP7, DVL3, DYNLRB2, E2F1, EEF1A2, EEF2, EGFR, EGLN3, EHMT1, EHMT2, EIF2AK2, EIF2S1, EIF2S2, EIF3C, EIF3F, EIF4A3, EIF4B, ELAVL1, ELK1, ELL, ELN, ELOVL2, EME2, ENO1, EP300, EPHA10, EPHB3, EPRS1, ERCC2, ERO1A, ETNPPL, EVL, EXOC2, EXOC3, EXOSC3, EXOSC4, EXOSC5, F13A1, F5, F8, FABP4, FADS1, FAS, FBLN1, FBP1, FBXW11, FCN1, FDPS, FECH, FGB, FGF16, FGF18, FGF19, FGF2, FGF20, FGF21, FGF23, FGF5, FGFBP1, FGFR3, FKBP4, FN1, FOXM1, FOXO1, FOXO4, FRAT2, FST, FUCA1, FYN, FZD7, GAB2, GABRA6, GANAB, GAPDH, GAS2, GATAD2B, GCDH, GCG, GCK, GCKR, GEMIN6, GGCX, GGT1, GINS3, GIP, GJA9, GLDC, GLS, GLYATL1, GLYATL2, GNA11, GNAI3, GNAS, GNAT3, GNB1, GNB2, GNB3, GNG10, GNG11, GNG12, GORASP2, GP9, GPC1, GPC3, GPC4, GPC6, GRB7, GRIA2, GRIK3, GRK2, GRM3, GRSF1, GTF2B, GTF2F2, GTF2H1, GTF2H2, GTF3C2, GTF3C3, GTF3C4, H1-1, H1-2, H2AB1, H2AC4, H2AC6, H2AX, H2AZ1, H2BC12L, H3-3A, HADHA, HARS2, HAS2, HBB, HCK, HDAC1, HEBP1, HEXA, HEXB, HHAT, HIF1A, HIF3A, HIPK1, HLA-B, HLA-C, HLA-DPA1, HLA-DPB1, HLA-F, HNF4A, HRAS, HSD17B4, HSD3B1, HSP90AA1, HSP90B1, HSPA8, HTR2B, HYAL1, IAPP, ICAM3, IDH3A, IDO1, IFIH1, IFNA10, IFNA21, IGF2BP3, IGFBP1, IGH, IKBKB, IKBKE, IKBKG, IL1A, IL4I1, ILK, IMPDH1, INHBC, INPP5A, INPP5B, INPP5E, INS, IQGAP1, IRAG1, IRAK4, IRF3, IRS1, ITGA2, ITGA2B, ITGA5, ITGA6, ITGA7, ITGB1, ITPKA, IYD, JAG1, JAG2, JAK2, KCNA6, KCNK2, KCNMB1, KCNN2, KDM1B, KIF23, KLC4, KLHL12, KPNA1, KPNA3, KSR1, LAMB3, LAMTOR1, LAMTOR5, LATS2, LCK, LCN9, LDHB, LEF1, LEFTY1, LEMD3, LGALS3, LGR6, LHB, LIMK2, LIN7C, LMNB1, LMOD1, LPAR6, LRP2, LRP6, LSM1, LTA, LTBR, LY96, LYN, MAD2L2, MAGOH, MAML1, MAMLD1, MAP2K1, MAP2K3, MAP3K14, MAPK1, MAPK10, MAPK11, MAPK14, MAPK7, MAPKAPK2, MAT2A, MBTPS1, MCCC1, MCM10, MCM2, MCM3, MDM2, MEFV, MFNG, MGAT4A, MIA2, MIB1, MLXIPL, MMADHC, MMS19, MOV10L1, MRPL1, MRPL10, MRPL58, MTERF3, MTM1, MUC19, MUTYH, MYBPC3, MYD88, MYDGF, MYH10, MYH11, MYH14, MYL12B, NANOG, NAPEPLD, NCAPD2, NCBP1, NCBP2, NCF2, NCOA2, NECTIN4, NEDD8, NEK9, NELFA, NELFB, NEU1, NFASC, NFATC2, NFKBIB, NFS1, NFYA, NGFR, NHLRC1, NLRP4, NMNAT2, NOCT, NOS3, NOTCH1, NOTCH4, NOX3, NR1D1, NRAS, NRG2, NRP1, NRP2, NT5C2, NT5E, NUDT3, NUDT9, NUP133, NUP153, NUP155, NUP188, OGG1, OMG, OR10A5, ORC1, ORC2, ORC3, OTC, OXCT1, P2RY12, PABPC1, PAK2, PAK4, PANK4, PANX1, PAX6, PBRM1, PC, PCCB, PCK1, PCNA, PCOLCE, PDE6B, PDK2, PDS5B, PDSS2, PDX1, PECAM1, PELI3, PGM2, PI4K2A, PI4K2B, PIGB, PIGH, PIK3C3, PIK3R1, PLA2G12A, PLA2G1B, PLA2G2D, PLA2G4F, PLAAT3, PLAUR, PLCB1, PLCB2, PLD6, PLK1, PLXNA2, PLXNB3, PMS2, PNLIPRP1, POLA2, POLB, POLD2, POLD4, POLQ, POLR1D, POLR1G, POLR2B, POLR2F, POLR2K, PPCS, PPFIA2, PPFIA4, PPP1CA, PPP1CC, PPP2CA, PPP2CB, PPP2R1B, PPP2R5D, PPP3CC, PRELP, PRKAA2, PRKAB2, PRKACB, PRKACG, PRKCZ, PRKDC, PROC, PROS1, PSEN2, PSMA1, PSMA2, PSMA3, PSMA4, PSMA5, PSMA6, PTCH1, PTCH2, PTGDR, PTGDS, PTGFR, PTPN1, PTPN11, PTPN6, QRFP, RAB3A, RAF1, RAP1B, RBPJ, RELA, RFC2, RFC3, RGR, RHAG, RHCG, RHOA, RIPK1, RIPK2, RLBP1, RNF111, RNF43, ROPN1, RPL11, RPL12, RPS27A, RPS6KA5, RRAS, RSU1, RXFP3, S100A10, S1PR3, SCUBE2, SDCBP, SEL1L, SFTPB, SFTPC, SHMT1, SI, SLC12A6, SLC12A7, SLC16A1, SLC17A5, SLC18A2, SLC22A2, SLC22A3, SLC26A9, SLC27A4, SLC29A4, SLC2A1, SLC2A3, SLC30A3, SLC30A8, SLC35B2, SLC35C1, SLC38A2, SLC39A5, SLC4A7, SLC5A5, SLC5A9, SLC67A1, SLC6A11, SLC6A12, SLC8A2, SLC9A7, SLCO2A1, SMC1A, SMC3, SMUG1, SNRPD3, SNRPE, SRGAP1, STARD4, STING1, SUMO3, SUOX, SV2C, TAB2, TARBP2, TCF7L2, TDG, TGFBR2, THEM4, TICAM1, TIRAP, TKT, TLL2, TLR8, TNFAIP3, TNFRSF10A, TNFSF10, TNFSF13, TNRC6C, TRAF6, TRPC3, TRPC4, TSLIG2, TUBA1A, TUBGCP2, UBB, UBC, UCK2, UGT1A4, UNC5A, VCAN, VEGFB, VPS28, VRK2, WLS, XIAP, XRCC1, XRCC4, XRCC6, YWHAB, ZFYVE9, ZP1

Column: pcbi.1004765.s016.xlsx-A_Reactome_gene_lists-KPNA4
Genes (810): AARS2, AASS, ABCA8, ABCA9, ABCD1, ABCD2, ABL1, ABRAXAS1, ACADL, ACE2, ACOT4, ACSL6, ACSM5, ACTN2, ACTN4, ACTR1A, ACTR2, ACTR3, ADA2, ADAM9, ADAMTS1, ADAMTS15, ADAMTS16, ADAMTS17, ADCY3, ADCY4, ADCY5, ADCY6, ADCY7, ADCY8, ADGRE2, ADH5, ADH6, ADI1, ADORA3, ADRA2A, ADRB2, AGPAT5, AGT, AGTR1, AGXT2, AHCTF1, AHCY, AHCYL1, AKAP5, AKR1B1, AKR1C4, AKR1D1, AKT1, AKT1S1, AKT2, AKT3, ALDH8A1, ALG2, ALOX5AP, AMACR, AMER1, AMN, AMPD2, ANAPC1, ANAPC10, ANAPC2, ANAPC5, ANAPC7, ANGPTL4, ANO7, ANXA1, AOX1, AP1G2, AP1M2, AP1S1, AP1S2, AP1S3, AP2A1, AP2B1, AP2M1, AP3B1, APBB1, APBB1IP, APC, APH1B, APOA1, APOA2, APOA4, APOC3, APOE, APPL1, AQP6, ARAF, ARHGAP10, ARHGDIA, ARHGEF11, ARHGEF12, ARHGEF17, ARID4A, ARL6, ARPC1A, ARPC2, ARRB2, ARSD, ARSI, ASAP1, ASRGL1, ASS1, ATF6, ATG3, ATM, ATP13A1, ATP1B3, ATP2B4, ATP5MC2, ATP5PB, ATP6V0D1, ATP6V0D2, ATP6V0E1, AURKA, B2M, B3GAT3, B3GNT8, B4GALT1, B4GALT3, B4GALT6, BABAM2, BAG4, BAG5, BAZ1B, BBC3, BBS10, BBS5, BCAN, BCAT1, BCL9, BGN, BID, BLNK, BRAF, BRCA1, BRCC3, BRIP1, BRPF1, BTRC, BUB1, BUB1B, BUB3, C4A, C6, CA5A, CACNA1S, CACNB1, CACNB2, CACNG3, CADM2, CALCA, CALD1, CAMK2A, CAMK2D, CAMK2G, CAPZA2, CARM1, CASP1, CASP6, CASP8, CASP9, CATSPER2, CBX8, CBY1, CCL17, CCL2, CCNA1, CCNB1, CCNE2, CCNT1, CCP110, CCT5, CCT6A, CCT7, CCT8, CD163, CD19, CD22, CD36, CD3D, CD4, CDC14A, CDC16, CDC25A, CDC25C, CDC42, CDC45, CDH1, CDH12, CDK11B, CDK2, CDK4, CDK7, CDK8, CDKAL1, CDKN1A, CDKN1B, CDKN2A, CDKN2C, CDON, CDT1, CDX2, CENPI, CENPL, CEP131, CERS3, CETN2, CFL1, CHD1L, CHD9, CHEK1, CHMP2B, CHMP6, CHPT1, CHRDL1, CHRNA9, CHRNB3, CHST15, CHUK, CIAO3, CKS1B, CLASP2, CLDN17, CLP1, CLTB, CLTC, CNDP2, CNEP1R1, CNOT6L, COL11A2, COL12A1, COL16A1, COL18A1, COL1A1, COL4A1, COL7A1, COL9A3, COPE, COPS4, COPS6, COX17, COX19, COX5A, CPB1, CPLX1, CPOX, CPSF1, CREB1, CREBBP, CRYBA4, CSF2RB, CSK, CST3, CSTF1, CSTF3, CTBP1, CTDSP2, CTNNB1, CTPS1, CTSC, CUBN, CUL1, CUL3, CYBA, CYCS, CYP17A1, CYP1B1, CYP27A1, CYP2C19, CYP2D6, CYP39A1, CYP3A4, CYP4A11, CYP4A22, CYP4B1, CYP4F11, CYP4F3, CYP7B1, DAPK2, DARS2, DCK, DDB2, DDIT3, DDX1, DEFA5, DEFB107A, DGCR8, DGKE, DHFR, DHX36, DIO3, DKK1, DLG4, DLK1, DLST, DNM1, DNM2, DNMT1, DPM2, DPYS, DSEL, DUS2, DUSP4, DUSP6, DVL1, E2F1, E2F2, E2F3, E2F4, ECHS1, EEF1B2, EEF2, EFCAB7, EHMT2, EIF2S2, EIF2S3, EIF3D, EIF3G, EIF4E, ELANE, ELK1, ELOVL3, ELOVL6, EMD, EME1, ENO2, EP300, EPHA2, EPHB4, EPHX2, ERBB2, ERCC1, ERCC2, ERCC3, EXO1, EXOC3, EXOC4, EXOSC1, EXOSC4, EXOSC5, EXOSC6, EZR, F13B, F8, F9, FABP5, FADS2, FARSA, FASLG, FAU, FBLN1, FBLN2, FBP2, FCGR1A, FCN2, FES, FGF17, FGF2, FGF20, FGF22, FGF23, FGF3, FGF4, FGF6, FGFBP2, FGG, FKBP4, FMOD, FOXD3, FOXH1, FSTL3, FUT3, FYB1, FYN, FZD8, FZR1, G6PC1, GABRB1, GAPDHS, GCK, GCKR, GEMIN7, GGPS1, GGT5, GINS4, GIP, GIPR, GJB1, GLS2, GLYATL2, GLYATL3, GML, GNA12, GNAQ, GNAZ, GNB1, GNB3, GNB4, GNB5, GNG10, GNG11, GNG12, GNG2, GNPAT, GPC2, GPC4, GPC5, GPS2, GPX1, GRB2, GRHPR, GRIA1, GRIA3, GRIK4, GRM4, GSK3B, GSN, GTF2E1, GTF2F1, GTF2H1, GTF2H2, GTF2H3, GTF3C3, GTF3C4, GTF3C5, H1-3, H1-5, H2AB1, H2AC4, H2AC6, H2AC7, H2AX, H2AZ1, H2BC12L, H3-3A, HADHB, HAS3, HBEGF, HCK, HDAC10, HDAC3, HEXB, HIF3A, HIPK2, HK1, HLA-C, HLA-DPA1, HLA-DPB1, HLA-DQA1, HLA-E, HLA-G, HMBS, HNF1A, HNF4G, HP, HRAS, HSD3B2, HSP90AA1, HSPG2, HTR2C, HVCN1, HYAL2, IARS2, IDH3B, IDO2, IFNA14, IFNA4, IFT25, IGFBP2, IHH, IKBKB, IKBKG, IL1B, IMPDH2, INHBE, INPP5B, INPP5J, IQGAP1, IQGAP2, IRAK1, IRF3, IRF7, IRS2, ITGA1, ITGA2B, ITGA9, ITGAV, ITGB1, ITGB3, ITPKB, ITPR1, JAG2, KCNA7, KCNK3, KCNMB2, KCNN3, KDM2A, KERA, KIF26A, KLF4, KPNA4, KRAS, KTN1, LAMC2, LAMTOR2, LCK, LEFTY2, LGMN, LHB, LIG1, LIN37, LMNA, LOC102724197, LPIN1, LRP5, LSM2, LY96, LYN, LYPLA1, MAGED1, MAGT1, MAML2, MAN1B1, MAP2K1, MAP2K4, MAP3K14, MAP3K7, MAPK1, MAPK14, MAPK3, MAPK8, MAPKAPK3, MAT2B, MBTPS2, MCCC2, MCM2, MCM3, MCM4, MET, MGAT4B, MIB2, MLST8, MOB1A, MPC1, MRPL1, MRPL10, MRPL11, MTMR1, MTR, MUC2, MYBL1, MYC, MYD88, MYH11, MYH14, MYH3, MYH9, MYL6, NCAPG, NCBP1, NCBP2, NCF4, NCK1, NCSTN, NEIL1, NELFA, NELFB, NELFCD, NEU2, NFATC3, NFKB1, NFKB2, NFYB, NLRC4, NMNAT3, NOTCH1, NOTCH2, NOXA1, NPLOC4, NR1H4, NR4A1, NRCAM, NT5E, NT5M, NUDT4, NUP107, NUP153, NUP155, NUP160, NUP205, OCLN, OGDH, OR10A6, ORC2, ORC3, ORC4, P2RY1, P2RY13, PAH, PAK1, PAK6, PBRM1, PCCA, PCSK1, PDE10A, PDE6G, PDK3, PDZD11, PGM1, PHKA1, PI4K2B, PI4KA, PIGC, PIGL, PIK3CA, PIK3R2, PIK3R4, PIP5K1B, PKLR, PLA2G1B, PLA2G2A, PLA2G2E, PLAAT3, PLBD1, PLCB2, PLCB3, PLCG1, PLK1, PLXNA3, PLXNC1, PMAIP1, PMEPA1, PMS2, PNLIPRP2, POLA1, POLB, POLD1, POLD3, POLE, POLR2A, POLR2C, POLR2E, POLR2H, POLR2L, POMC, POU5F1, PPARGC1A, PPFIA1, PPFIA3, PPP1R15A, PPP1R1B, PPP2CA, PPP2CB, PPP2R1A, PPP2R3B, PPP3R1, PRIM1, PRKAB2, PRKACG, PRKAG1, PRKCA, PRKCI, PRKDC, PRKG2, PRKN, PRL, PROC, PROS1, PROZ, PRSS2, PSEN2, PSENEN, PSMA1, PSMA2, PSMA3, PSMA4, PSMA5, PSMA6, PSMA7, PSTPIP1, PTF1A, PTGDR2, PTGES, PTGIR, PTPMT1, PTPN11, QRFPR, RAB3A, RAC1, RACK1, RAD50, RAMP1, RAP1GAP, RBP1, RBX1, RELA, RFC3, RFC4, RHO, RHOA, RIMS1, RIPK1, RNF41, ROBO1, RPA1, RPL10, RPL12, RPL13, RPS27A, RTKN, RTN4, RUNX1, RXFP4, S1PR4, SARM1, SCP2, SEMA4D, SERPINB2, SFRP1, SFTPC, SFTPD, SHC1, SHH, SHMT2, SIRPA, SLC12A7, SLC16A3, SLC17A6, SLC22A1, SLC22A2, SLC22A4, SLC25A15, SLC25A16, SLC25A28, SLC27A6, SLC2A3, SLC2A4, SLC30A5, SLC35B3, SLC35D1, SLC38A3, SLC39A1, SLC39A6, SLC4A1, SLC4A8, SLC5A5, SLC5A8, SLC6A12, SLC6A13, SLC6A3, SLC8A1, SLC8A3, SLC9A8, SLCO2B1, SMC3, SMUG1, SNRPE, SNRPF, SNU13, SOCS3, SRC, SRGAP2, STAG1, STARD5, STRA6, SYT1, SYVN1, TAB3, TBK1, TCF7, TCP1, TDG, TESK1, TICAM2, TLL1, TLR1, TLR9, TNFRSF10B, TNFRSF11B, TNFRSF1A, TRAF6, TREH, TREX1, TRIB3, TRPC4AP, TRPC5, TRPC6, TSN, TST, TUBA1B, TUBGCP3, UBA2, UBA52, UBC, UGT1A5, UNC5B, UNG, UPP1, VEGFC, VPS37A, WNT1, WNT3A, WWP1, XPO1, XRCC5, YWHAE, ZFYVE9, ZP2
